Paper: PMC7780444
Source: Rummagene, which extracts columns of genes from supplementary tables. Genes are given as human symbols even where the study used another organism, and not in the table's order.

Column: fcaa159_supplementary_data.docx-0-Gene_Symbol
Caption: al., 2013; Kunkle et al., 2019 through the International Genomics of Alzheimer’s Project consortium (**Supplementary Table 1**)  Click here for additional data file
Genes (34): ABCA7, ACE, ADAM10, ADAMTS1, APOE, BIN1, CASS4, CD2AP, CD33, CELF1, CLU, CR1, DSG2, ECHDC3, EPHA1, FERMT2, HLA-DRB1, INPP5D, IQCK, MAPT, MEF2C, MS4A6A, NME8, NYAP1, OARD1, PICALM, PTK2B, SLC24A4, SORL1, SPI1, TREM2, TREML2, WWOX, ZCWPW1

Column: fcaa159_supplementary_data.docx-1-Gene_Nearest
Caption: al., 2013; Kunkle et al., 2019 through the International Genomics of Alzheimer’s Project consortium (**Supplementary Table 1**)  Click here for additional data file
Genes (8): ATP2B2, COX17, DLGAP2, JAKMIP1, MPP4, MX2, PLXDC1, PPP2R2B
